Paper: PMC8131698
Source: Rummagene, which extracts columns of genes from supplementary tables. Genes are given as human symbols even where the study used another organism, and not in the table's order.

Column: 41467_2021_23186_MOESM5_ESM.xlsx-Intersection-Intersection
Caption: CMML patients [RAS pathway-mutated pCMML, n = 18; RAS pathway wild-type dCMML, n = 1**2**]  Supplementary Data 2
Genes (1336): DCLRE1A ZNF480 CCDC82 MND1 TMEM126B RAD51AP1 ZNF367 CST7 IER3IP1 MRPL22 GAR1 DAAM1 ATG4C NIPSNAP3A MRPL33 MRE11 MRPS31 TNPO1 LIAT1 FCER1G IDE MAPK6 PSMD7 SNRPG MARCHF3 SCCPDH PRIM1 TSLIG2 NUDT21 ATF1 SELENOT OR10P1 TXNDC9 ZNF684 RNASE1 VRK1 FNDC3A SAMSN1 CFDP1 OLAH TFDP1 BUB1B SSX2IP BTF3L4 NHLRC3 GAPDH GMNN CEBPZ ECT2 C11orf91 MCTP1 KGD4 H1-5 RAD17 ENTPD7 ARHGAP24 UBA3 LAMC1 RASA1 SUB1 TRMT6 ASPH CPNE3 POLR3B AZU1 EIF4G3 GTF2A2 GLRX FCRL4 CCDC66 TM7SF3 SALL4 ANAPC15 PLSCR1 BCL2L15 DENND4A MTIF3 ECM2 ZNG1B MS4A3 FSAF1 CDKN3 VTA1 HTRA4 CCAR1 TPX2 INHBA SERPINB2 DLD ODR4 PHIP PRIM2 ZRANB2 FPGT SSB CNIH4 KIFC1 UBA5 VSTM1 NT5DC3 SNRPD1 MRPS22 DCUN1D1 BRIP1 CCDC150 USP12 MMP8 RIOK3 DTL RBL1 CAPNS2 DENND1B SELENOF IDH1 TENT5A ARHGAP11A DRC9 SASS6 GCSAML ANP32E DSN1 FBXO43 ESD SNRPE SLC25A24 SUCNR1 C1GALT1 ZHX1 FAM107B SHOX2 SAMD13 PGGT1B SRGN STK3 DYNC1I2 GALNT3 KBTBD6 MKI67 LCORL RAD54B ERG TBCA HEPACAM2 FOLR3 FARSB TDRD7 HJURP ACTR2 PBDC1 TXNL1 ZDHHC17 PTX3 TFEC TF WASHC4 DDX60L TFDP2 MYH15 BUB1 ATAD5 IQCB1 GNAI3 ERP44 LSM8 MBOAT2 TMEM87A NOCT NUSAP1 CDC73 FBXO9 S100P EXOSC8 KIF18A ZNF273 TSPAN2 PPIH MGST1 PLAU EPS15 GOLGA7 VPS29 ANKRD46 HNRNPH3 PSMC6 EGFL7 CLEC5A EMID1 PSMG1 THOC7 ATP8B4 IFIT2 COPS5 ETFRF1 RPL7 CENPQ CD200 GPR87 H2BC15 MORC3 ZNF148 PSMA3 CHMP2B CEP44 RPS21 ARV1 PTTG1 SAMD9 ZNF518A DYNLT1 NANOG SEPTIN7 CKAP2 SRP14 SV2A UCHL5 ZC3H14 PI4K2B KANSL1L FCAR PGK1 LRMDA SPCS2 SLC25A17 SDHAF3 SKIDA1 LTN1 SC5D FMO4 TFRC ANKRD33B G2E3 BCCIP TMEM216 ROMO1 ARPC5 TRIM13 SF3B6 ORC6 ZNF615 ATP5PD P2RY12 SDCCAG8 TBC1D15 CCDC28A ZNF451 SFR1 RAB13 TICRR RAPGEF6 ATP11B SRFBP1 PNRC2 FNDC3B METAP2 LYPLAL1 ZNF799 OR6P1 XRCC5 TEX30 HNRNPLL KRIT1 CPSF6 PSMA6 MPO AQR ASH2L RBM7 SNX14 CUL2 NHLRC2 OCIAD1 MTREX RNASEH2C EED ARMC8 MED4 EIF2S1 CCDC125 CSTA ZFAND6 MAP2K6 DHX36 DAD1 PTCD3 OSBPL1A ZNF189 CCPG1 ATP23 AUNIP SMIM26 YOD1 FANCM CENPN MCM6 SPRY2 TMEM14B MTMR6 ZFAND1 IL3RA ARL5B CETN3 IFI44L ZNF780A GCLM ZNF700 TENT2 ZNF22 ACADM ZWILCH FANCL XRCC4 TOR1AIP1 ACSM1 KIAA1586 CEP20 AMD1 SKP2 ENSA SUMO2 HSBP1 DCTN6 DHX15 PRRT4 FOXN2 TRA2A PEAK1 HBS1L GPR4 LTA4H ST3GAL6 NAV2 FGFR1OP2 MMP9 TARDBP MCM8 HDHD2 XAF1 ZNF644 GYG1 PIGK DBF4 CTNNAL1 SUZ12 UBR1 EFCAB11 ADD3 FAM133B OLA1 BDP1 FCRL1 YEATS4 AKAP9 MED30 ELOC PFDN4 RSAD2 ZNF654 NUP37 NUP54 OGN ZNG1E ATOX1 ATP5MK TTC33 SVIP MSH5 STAM C18orf32 PDCD10 SSR1 RAB8B CSTF3 TTC32 NEIL3 RAD18 ZW10 SCYL2 EIF2S2 P2RY14 C18orf21 RSRC2 TRPM2 PRSS57 CEP57L1 FAM9C TOPBP1 CCNA2 SRP72 CEP192 S100A9 CKAP2L UBLCP1 ASF1A DLGAP5 CDC50A SLC36A4 IL18 GSE1 SNX13 TRPM7 TMPRSS11D UHRF2 RFC5 HMGN1 ADAM9 PSTPIP2 MSRA KCNQ5 AP5M1 PLGRKT SPA17 CDCA3 LAMTOR5 SMARCE1 CCDC34 SCFD1 ATP5F1C H3C15 RMDN1 ORC1 CDHR2 C1orf54 EIF1B CEP128 ACTR3 H2AC11 MRPL42 LRRC28 IVNS1ABP C1QTNF4 ZNF20 SULT1B1 CYP19A1 FKBP14 WEE1 MANEA CHKA ABHD13 SMC4 COMMD8 FXR1 CENPW SLC30A9 BCL11A CKAP4 DYNLT5 HDAC2 ZUP1 SNX16 GBE1 TIPRL HSPG2 GGTA1 MFAP3 TOP2A RCHY1 WDR48 IFT25 C21orf91 FGD4 NBN DTWD1 ABRAXAS2 LSM3 PRUNE2 CALM1 MPHOSPH9 TIMM17A ILF2 TGDS ZBED11 MSH2 MAD2L1 FAM151B GPBP1 UGT3A2 NAT1 HERC4 BAZ1A IFIT3 TCF12 PABIR2 MYSM1 PPIG PSMG2 PAPOLA RAB11A PLK1 CIP2A SRP54 DEPDC1B CEP295 CD200R1 PGM2 RGL4 INSIG2 OSBPL9 PEX3 BPI MSRB3 ITGB3BP RFC4 ZNF438 BZW1 TCN1 INTS12 ATAD1 RAB18 SKA1 WBP4 ST7 PIP4P2 CORO2A PSMC2 COX6C GGPS1 CPAP MEMO1 MRPL51 MPHOSPH6 ATP6V1D P4HA1 PIERCE2 USP37 FAR2 SDHD FEM1C MITD1 NCAPH ARHGEF5 PBX3 SERPINB13 GPD2 MDH1 DHFR CCDC126 RPS27L PRDX5 API5 RPRD1A NMD3 SAXO6 CCNT1 VRK2 MRPL47 PKP4 KIF11 SKA3 EXOSC9 TBC1D23 CD58 HASPIN NAA20 C5orf34 FAR1 CDC25C SREK1 CWC22 STBD1 TMX1 XRN1 PRPF38A TRUB1 RIF1 PMS1 CNKSR3 CWC27 TMX3 COPS2 RPL22L1 LIN9 KIF24 ACKR2 ZNF35 GPN3 PDE6H COX7A2 MYCBP GON7 CCDC15 ACP3 NR1I2 ALCAM GANC AKTIP FAM228B NDUFB9 CBR4 IFI16 NUCB2 TSNAX TSLP UQCRB FSD1L SHLD1 GNL2 CDK2 ORC2 KBTBD2 CCNB1 MZB1 RPAP3 CENPE ZNF207 UGP2 BAG4 LAMTOR3 SYF2 COMMD3 PSMD12 OIP5 GSKIP AGFG1 CCDC77 SLC26A8 CKAP5 CCP110 ORC4 MIB1 ZNF33A UGCG C1D EFCAB7 IDI1 MYNN SUMO1 ACTR10 DIXDC1 ERH PDSS1 CCDC30 LRRC70 PLD1 ELOVL3 AMOTL1 ZNF184 FCGR1A GPR160 UBE2W PREPL RRM1 TARBP1 DEK LRRFIP2 TRIQK FUT4 APIP VEZT FABP5 POLQ CASP3 NRAS FYTTD1 SAAL1 DNTTIP2 MIER1 SAP18 DYNLRB1 NDUFAF5 LYST STMN1 ANKRA2 PPP1R12A BCAP29 ANKRD28 ADSS2 CHAC2 METTL14 AURKB ANXA4 EIF4E RACGAP1 RNASE2 PSMA4 IFIT5 MAGOHB H1-3 MCEMP1 SARNP SPTLC1 DHX29 FAM76B CXCL11 CYRIB PDIK1L SPOPL CUL5 ARLN RMI2 MIS18BP1 ZNF770 UMAD1 PPA2 SRSF10 HRH4 TMT1B AZI2 CASP8AP2 PNP FRS2 SLC6A9 RNASE3 TTC8 GADD45A CHD1L PPHLN1 UBE2K TMEM38B NDUFB4 RAB44 SP100 MPC2 MASTL PIP5K1B ANKRD22 PPP4R2 VNN1 LIN54 ATP6V1E1 EXOC5 ABCA13 VAMP4 U2SURP MCEE CNOT2 SPCS1 C18orf54 METTL15 HDDC2 HSPA13 NASP KLF5 SLC40A1 MAPRE1 TMEM68 ACYP1 ARL8B ABCA5 AP3S1 PJA2 H1-2 DNASE1L3 SKIC3 ARHGAP18 ITGA9 PDCD6IP ASPM SCP2 NFYB ARHGAP15 CHCHD7 ARMH1 SUCLA2 NPM1 RLIG1 CAT PSMD14 SHOC2 SEC62 YWHAZ TRIP4 GNG5 DNAI4 USO1 RAB27A CDCA7L MFN1 ESCO1 WDR41 PDE4D CEP57 MMS22L MACIR PARPBP SLC35A5 RARS2 XPO4 PKMYT1 RNF6 OXR1 MRPL13 EMB THOC1 SLC22A16 TADA1 RAB28 GPR141 IFI44 SFT2D1 IFI6 PIGN SERPINB8 ELMOD2 ZNG1F GAPT PTAR1 PIGF PSMA2 B3GNT5 SLTM HIGD1A ANAPC10 ZNF512 GABPB1 PPP2R2A TRAPPC13 KNTC1 CRACR2B ABCB10 RNF217 VPS54 TSPO LDHA LANCL1 SLK BLOC1S2 RAB3IP H1-0 SCN11A SLC30A6 LRRC37B CUTC RFX8 TMCO1 ABI1 KRCC1 RDX NDC1 POLR2K MYL12A RIGI BRCA2 GMFB SRPK1 PDS5B PCNP MMUT EPSTI1 SYPL1 H2BC12 KIF20B CHCHD1 PRIMPOL S100A12 DNAJC13 MGST2 USP8 BLM H2AZ2 RAD51B RUMY4 MNAT1 SLC2A5 CLDN10 HP B4GALT6 AASDH OAS2 CEPT1 TFF3 TMEM59 RAB31 NFU1 MIX23 FGF18 TMEM267 C11orf97 NAB1 LPCAT2 CDC25A C21orf58 CCT8 DIAPH3 IFT57 NDC80 RBPJ LIG4 EIF5B TMEM60 UBE2J1 ICE2 CCSER1 NDUFA12 TMED5 ARPC2 AK2 COPB2 C1orf162 CDC7 JKAMP ZMYM5 ANKRD36 TMEM52B ZMYM4 HDIP1 RNF181 ATAD2 RSU1 NRIP1 ATP6V1C1 DAND5 ANO10 MED21 ZBTB41 SUCO SGO1 NOL8 ASB3 UBE2E1 NT5C3A COMMD6 ATL2 C11orf58 HAUS6 STMP1 GEMIN2 SLC10A7 ELP4 CRBN AIMP1 RPEL1 ZNF638 OSTF1 CWF19L2 HCFC2 CDT1 GOLT1B EBAG9 EMC2 IFT20 GLMN SCAPER ZBED5 ZNG1A ERGIC2 PHACTR3 UFM1 MOB4 CENPC S100A8 LRRC63 SPAG5 DDX60 SEC61G ESCO2 NUP107 ZNF292 WDR62 ZDHHC6 NUDCD1 HELLS ZSCAN9 LEO1 ATP8A1 GET1 PEX2 E2F1 ANP32B CDC40 SRP9 MMP27 USP1 TMEM106C AMPD3 IQGAP3 DDX1 MFF CD164 XPO1 SLC12A2 CCDC18 USP16 C3AR1 AGTR1 UCHL3 UQCRH PSMD6 CDK7 SACM1L KANSL2 ABCD3 SLC28A3 TAPT1 ATP2C1 CYSLTR1 ZCCHC17 ENPP2 HMGB1 KRR1 SKIC8 ANKMY2 PPIL1 BRCA1 DSCC1 MTF2 METTL5 INO80C TATDN1 ANKRD49 MTRF1 PRP4K ACSM3 MMADHC OSTC IPO11 PTBP2 LARP4 TEX9 VPS35 PRPF40A APLF CDCA2 IMPACT LBR HSPD1 TNFSF13B C2orf76 UBE2V2 COXFA4 KTN1 SRBD1 VAT1 ACKR4 MCU ZNF248 FLVCR1 EFCAB5 LXN DNAJB14 PHKB PADI4 PARP11 ATE1 NDUFB3 TMSB4X MRPL39 GCNT1 LLPH NAA38 TPRKB SLPI TYW5 HMGB2 PCMT1 ENY2 CHMP5 PSMC1 SEC23A RBBP8 ATP5PF SEC63 MYB DNAJB4 IGF2BP3 GABPA NEMF TRAPPC6B NLK SLC25A40 GINS1 CAMP SAMD9L GMFG PIWIL4 TLL2 TRNAU1AP SUCLG1 RBM26 AURKA GNPAT RNF138 DNA2 PLAC8 SEM1 ARL6IP6 HSD17B12 USP18 ZNF782 PIH1D2 TMEM71 CTSG SENP1 H2BC5 CSE1L LMBR1 COX7A2L SOCS4 SUSD3 MIER3 ARFGEF1 SLC38A2 MGAT4A AP1S3 AGTPBP1 CFAP418 RIMOC1 LRRC40 TMEM123 MTM1 KIF15 ARHGDIB HMGN2 PDHX CBX3 B4GALT4 SPNS3 MTBP S100A6 R3HCC1L SLC26A6 TAX1BP1 PRPF39 USP47 MRPS18C ATG5 CLEC4D LYPLA1 DUT ATP6V1G1 NDUFAF6 GFM2 ZNF136 DARS1 CCDC138 TVP23B PIBF1 ARMC1 SPDL1 ACTL6A PPIAL4G CBX2 SCOC LSM5 ZNF439 SEPSECS OMA1 RRM2 RSL24D1 PHF20L1 ALG5 ARL6IP1 RDH5 H3C12 SCAMP1 ZNF230 TMEM217 FASTKD1 SNRPF KCTD9 EEF1E1 FRMD3 CD59 ARID2 HPF1 EIF3E TTC14 MYL6B HTR1F DNAJC8 RAB11FIP2 ANXA1 BTBD10 CENPL FAM47E FRG1 GPR84 LMBRD2 PGLYRP1 ANP32A CTDSPL2 SERPINB1 TBL1XR1 RANBP9 DIS3 FERRY3 EAF2 PRC1 CARD16 GCA TCAIM MYL12B IFIT1 THYN1 CENPK N4BP2L2 POC1A DONSON WDHD1 TBCK PARP9 MTHFD2L CNTRL WDR44 RAB3GAP2 ABHD10 CAPZA2 CORO2B SLC75A1 PRKAA1 SREK1IP1 HMMR GLRX2 SNRPB2 CRIPT SMC6 NSMCE2 PAXBP1 ACAT1 NFYA RSRC1 BARD1 SMC3 NMI CDCA7 C1orf52 RANBP1 LSM6 FBXO22 MINDY3 SPC25 RAD51C LNPK MORF4L1 CEP152 NEDD4 CENPF ZC3H15 RFC1 PDCL TNFAIP8 ADK SLC27A2 CDC6 FANCI CHD9 CDC27 AGPS PTPN22 TMTC3 SLC22A15 C1QTNF3 TXN ECHDC1 PUS7L ZEB1 SLC2A4 RASGRP3 UBE2N C4orf33 RPIA CCNE2 RAB1A MTFR2 ATP5IF1 POLI COX17 RAP2C PHF5A QTMAN IFT74 TEC BST1 STOM ZFYVE16 NEDD1 CENPU MATR3 SPATC1 ECD XRCC2 NAPB APPL1 CRLS1 CLEC12A ZNF280D HSD17B11 LYSMD3 SLIRP CNIH1 CEBPE SUV39H2 PLEKHF2 TDG SERPINB10 ZNF146 PHLPP1 STK38L CLINT1 TIA1 MTRF1L SDCBP PPIP5K2 ABRACL GTF2B PRMT9 HAT1 TM2D1 ARPC3 CRPPA COMMD10 ZDHHC2 INTS7 LARP7 STXBP3 RPE STAU2 HYAL3 JAG1 VPS26A E2F8 VAMP7 NSL1 ANAPC4 KIN KCNK5 EXOC6 NDUFS5 HIF1A RAP1B SLCO4C1 ZDHHC13 GTF2F2 CLK4 PHF11 EIF2AK2 GEN1 NCOA7 HNRNPD FBXO5 ZNF254 HSP90AA1 SMC2 RBM17 ORC3 PNISR DPM1
